Paper: PMC6959601
Gene lists read by software from the paper's tables and supplementary files (Rummagene). Names were converted to human gene symbols, whatever the organism studied; row order is not kept.

Column: pgen.1008531.s014.csv--TF
Caption: MCF ChIP experiments used.Hyperlinks to the MCF-7 ChIP data used in PDF format.(CSV)  Click here for additional data file
Genes (72): FOSB, TDRD3, WDHD1, RUNX1, ATF1, RXRB, SMARCE1, NR4A1, RORA, AHR, NR2C2, CTBP2, JUN, HDAC3, CREB1, SP1, GRHL2, TRPS1, NR2F1, MED1, PPARG, NR4A2, PGR, KLF4, NR2F2, PPARA, TARDBP, TLE3, NCOA3, FOSL2, NIPBL, GREB1, AR, NR1D2, CTBP1, YAP1, ZNF217, KMT2C, PPARD, NR3C1, MTA2, CTCFL, XBP1, CARM1, VDR, CTCF, ZNF143, MED12, RCOR1, FOXA1, ARNT, JUND, NR1D1, SPDEF, GATA3, ERAL1, FOS, ESR1, HDGF, FOSL1, NR1H3, TEAD1, JUNB, RXRA, PRKDC, PBX1, RORC, ELK1, RARA, RARG, THRA, DPF2
